Paper: PMC8217544 (part 1 of 3)
Gene lists read by software from the paper's tables and supplementary files (Rummagene). Names were converted to human gene symbols, whatever the organism studied; row order is not kept.

Column: 41598_2021_91846_MOESM13_ESM.csv--Unnamed_0
Caption: Supplementary Information 13
Genes (604): ABHD2, ABLIM1, ACADVL, ACAT2, ACOT7, ACTB, ACTG1, ADGRG1, AGPAT2, AK1, AKAP14, AKR1A1, ALDOA, ANKRD12, ANKRD66, ANXA1, ANXA11, ANXA2, APEX1, APLP1, ARF1, ARF4, ARHGDIA, ARL4C, ARL6IP1, ARLN, ARMC3, ARPC5, ARPP19, ARRB2, ARRDC3, ASNS, ATAT1, ATF4, ATF5, ATP11C, ATP1A3, ATP2B3, ATP6V0E2, AUP1, B9D1, BCAM, BCAS2, BEX1, BEX3, BMERB1, BMP4, BNIP3L, BRD3, BSDC1, BTF3, BTG1, BUB3, BZW1, C12orf57, CA2, CABCOCO1, CADM1, CALM2, CAP1, CAPS, CAPSL, CBX1, CBY1, CC2D2A, CCDC146, CCDC170, CCDC181, CCDC28A, CCDC74A, CCNB1IP1, CCNG1, CCNI, CCNO, CCT5, CCT6A, CD164, CD200, CD24, CD302, CD83, CDC20B, CDC42, CDK4, CELF1, CELF4, CEP126, CEP15, CETN2, CFAP107, CFAP126, CFAP144, CFAP157, CFAP276, CFAP52, CFAP53, CFAP70, CFAP77, CFAP90, CFL1, CHD7, CHID1, CIB1, CIBAR2, CIMAP1B, CIMAP3, CLMN, CLXN, CNTNAP2, COL9A1, COLEC12, COMMD6, COPRS, COPS3, COX14, COX7B, CP, CPVL, CRABP1, CRMP1, CRYAB, CSDE1, CST3, CTBS, CTNNB1, CTSL, CXADR, CXCL14, CXCR4, CYSTM1, DAAM1, DAB2, DALRD3, DARS1, DBN1, DCX, DDAH1, DDIT3, DDIT4, DDX18, DDX39A, DECR1, DLGAP4, DLK1, DNAAF1, DNAAF3, DNAAF4, DNAH9, DNAI4, DNALI1, DNPH1, DPCD, DPY30, DPYSL3, DPYSL4, DRAXIN, DRC9, DTD1, DYNC1I2, DYNC2LI1, DYNLRB2, DYNLT5, EEF2, EFEMP1, EFHC1, EFNB1, EIF1, EIF1AX, EIF1B, EIF3F, EIF3G, EIF3H, EIF3L, EIF4A1, EIF4EBP1, EIF4H, EIF5, EIF5A, ELAVL3, ELAVL4, ENO1, ENO2, EPAS1, ERGIC3, FABP7, FAM174A, FAM177A1, FAM216B, FAM227A, FAM229B, FAM32A, FAM81B, FANK1, FAU, FBXW9, FDFT1, FDPS, FEZ1, FGFR2, FHL1, FKBP3, FNBP1L, FOLR1, FOXJ1, FRG1, FTL, FUS, FUZ, FXYD1, FXYD6, GALNS, GALNT10, GAP43, GCC2, GCHFR, GCLM, GDAP1L1, GDI1, GDI2, GLRX3, GMPR, GNAI3, GNG3, GON7, GPC2, GPM6A, GPM6B, GRAMD2B, GRM8, GSN, GSTK1, GTF3A, H1-2, H4C3, HDAC2, HERPUD1, HES6, HMGA1, HMGB2, HMGCS1, HMGCS2, HMGN2, HMGN3, HNRNPA0, HNRNPD, HNRNPDL, HNRNPF, HNRNPH1, HNRNPH3, HNRNPK, HNRNPR, HOATZ, HSBP1, HSPA5, HSPBP1, HSPE1, HTR2C, IDI1, IFITM3, IFRD1, IFT22, IGFBP2, IGFBP6, IGFBP7, IMP4, IP6K2, ISYNA1, ITM2B, JPT1, JUN, KARS1, KCNJ13, KCNK1, KIF1A, KIF5C, KIF9, KLC1, KLHDC8B, KMT2E, KPNA2, KRT18, KRT8, KTN1, LIAT1, LRRC46, LRRIQ1, LSM7, LTAP1, MACROH2A2, MAD2L2, MAF1, MAGEF1, MAP1B, MAP1LC3B, MAP3K19, MAPK15, MAPK1IP1L, MAPT, MARCKS, MARCKSL1, MASP1, MCM7, MDK, MEST, MICOS10, MLF1, MLLT1, MLLT11, MNS1, MOB4, MORN2, MORN5, MPC1, MRPS6, MSMO1, MT-ATP6, MT-CO1, MT-CO2, MT-CO3, MT-CYB, MT-ND1, MT-ND2, MT-ND3, MT-ND4, MTHFD2, NABP2, NAP1L3, NAPA, NCAM1, NDUFA1, NDUFB1, NDUFB5, NEFL, NEFM, NEK11, NFIB, NHP2, NME5, NNAT, NOP53, NPHP1, NR2F1, NRN1, NSD3, NSFL1C, NSG1, NSG2, NTRK2, NUCKS1, OLA1, OMG, OSBPL1A, P4HTM, PA2G4, PACRG, PAFAH1B2, PAFAH1B3, PAICS, PAK3, PARM1, PARP1, PBXIP1, PCBP4, PCLAF, PCP4, PEA15, PERP, PEX2, PFDN2, PFDN4, PHF14, PHGDH, PHTF1, PHYHIPL, PIERCE1, PIGP, PJA1, PLP1, PLRG1, PLTP, PNPLA4, PODXL2, POLR2C, POLR2L, PPA1, PPIA, PPIC, PPM1K, PPP1R42, PPP2CA, PPP2R1A, PPT1, PRDX1, PRDX6, PRNP, PRPF38B, PRR29, PSAT1, PSENEN, PSMB7, PSMD14, PSMD3, PTMA, PTN, PTPRS, PTRH1, PTTG1, RAB10, RAB3A, RAB5C, RAB6A, RACK1, RAN, RARRES2, RBBP4, RBFOX2, RBM3, RBM47, RBMS1, RBP1, RCN1, RHEB, RND3, RO60, ROPN1L, RPGR, RPL10, RPL11, RPL14, RPL18, RPL27A, RPL30, RPL32, RPL36A, RPL37, RPL4, RPL5, RPLP2, RPS11, RPS13, RPS15, RPS17, RPS18, RPS19, RPS2, RPS21, RPS24, RPS25, RPS27, RPS27L, RPS3, RPS5, RPS8, RPSA, RSL1D1, RSL24D1, RSPH1, RSPH4A, RTF1, RTL8C, RTN1, RTN3, RUFY3, RUNX1T1, RUVBL2, S100A10, S100A11, SAE1, SCG2, SCG3, SEC11C, SEC61A2, SERF2, SERPINF1, SET, SF3A2, SGTA, SH3BGRL3, SHMT2, SIL1, SLC13A4, SLC16A10, SLC20A2, SLC22A17, SLC2A12, SLC3A2, SLC4A5, SLC5A3, SMC3, SMIM5, SMS, SNAP25, SNRPB2, SNRPD1, SOX11, SOX4, SPA17, SPAG6, SPAG8, SPARC, SPATA17, SPATS2L, SPEF1, SPEF2, SPINT2, SPMIP6, SQSTM1, SRSF3, SSR2, STARD3NL, STIM2, STK25, STMN1, STMN2, STMN3, STMN4, STOML3, STRAP, SULF1, SUMO2, SYCE1L, SYT1, SYT4, TAF7, TAGLN3, TBCB, TCEA1, TCEAL7, TCF4, TCF7L2, TCP1, TCTN1, TEKT1, TEKT2, TERF2IP, TIPRL, TKT, TLCD3B, TM7SF2, TMEM14B, TMEM14C, TMEM179B, TMEM35A, TMEM59, TMEM59L, TMEM67, TMEM97, TMSB10, TMSB15A, TPD52L1, TPGS2, TPM3, TPPP3, TRA2B, TRIB3, TRPM3, TSC22D1, TSC22D3, TSNAXIP1, TSPAN13, TSPAN4, TTC3, TTR, TTYH1, TUBA1A, TUBB, TUBB2A, TUBB2B, TUBB4B, TXNL1, UBC, UBE2C, UBE2I, UBE2N, UBE2V2, UBXN11, UCHL1, UQCR10, UQCR11, UQCRB, VAMP2, VBP1, VDAC2, VIM, WDR38, WDR45B, WDR54, XBP1, XRCC5, XRCC6, YARS1, YTHDF2, YWHAB, YWHAE, YWHAG, YWHAQ, YWHAZ, ZCCHC17, ZFYVE16, ZMYND10, ZNF106, ZNF428, ZNF580, ZNF622

Column: 41598_2021_91846_MOESM7_ESM.csv--Unnamed_0
Caption: Supplementary Information 7
Genes (243): ACADVL, ACTG1, ACTR1A, ADGRG1, ALDOA, ANXA5, AP1S2, APLP2, ARL1, ASAH1, ATOH1, B2M, BIRC5, BLVRB, BSG, C14orf132, CA2, CALU, CARHSP1, CCNB1, CCND1, CD164, CD24, CD59, CD63, CDH2, CDK1, CDO1, CELF3, CENPF, CEP15, CFAP298, CFL1, CHD7, CHST8, CIB1, CIMAP3, CKS1B, CKS2, CLU, CNN3, CNTN2, CNTNAP2, CORO1C, CRABP1, CRABP2, CRYAB, CSDE1, CST3, CTNNAL1, CTSD, CTSL, CXCL14, CYSTM1, DAPL1, DBN1, DCC, DDAH2, DDOST, DPYSL3, DPYSL4, DRAXIN, DUSP26, DUSP4, DYNC1I2, EBF2, EFHC1, EIF1B, ELAVL3, ELAVL4, ENC1, EZR, FKBP10, FOLR1, FTL, FXYD6, G6PC3, GAP43, GDAP1L1, GDI1, GGH, GPX4, GRN, GSN, H3-3A, H4C3, HES1, HES6, HEXB, HLA-B, HLA-C, HMGB2, HMGN3, HSP90B1, HSPA5, HTR2C, ID1, ID3, IFITM2, IFITM3, IGFBP7, INA, ISYNA1, ITM2B, JPT1, JUN, KIRREL2, KLF7, KLHDC8B, KLHL35, KRT18, LGALS3BP, LHFPL6, LRP10, LRPAP1, LY6E, LY6H, MARCKSL1, MASP1, MCUB, MEIS1, MEST, MFAP2, MFGE8, MGST1, MID1, MLLT11, MRPS6, MT-CO1, MT-CO2, MT-CO3, MT-CYB, MT-ND1, MT-ND4, MT2A, NEUROD2, NEUROD6, NFIB, NHLH1, NHLH2, NMU, NNAT, NPC2, NQO1, NR2F1, NREP, NRXN1, NSG2, NTRK2, NUCB2, NUSAP1, OTX2, P4HB, PAX3, PCBD1, PCBP4, PCP4, PDIA3, PDLIM2, PHLDA1, PHYHIPL, PKM, PLS3, PLTP, POLR1D, POLR2L, PON2, PRCP, PRDX6, PRNP, PRPS1, PSAP, PSAT1, PTGDS, PTMA, PTN, PTTG1, QPRT, RGMB, RGS16, RHOC, RND3, RNF24, ROBO3, RTN1, RTN3, RUNX1T1, S100A13, SDC2, SELENOM, SERF2, SERPINF1, SERPINH1, SH3BGRL3, SLC3A2, SMC4, SMIM30, SNAP25, SOX11, SPARC, SPARCL1, SPATS2L, SPTSSA, SQSTM1, SSTR2, STMN2, SULF1, SVBP, TAGLN3, TCF12, TCF4, TCF7L2, TFAP2A, TFAP2B, TGIF1, TMED9, TMEM147, TMEM205, TMEM230, TMEM38B, TMSB10, TNFRSF12A, TNFRSF1A, TOP2A, TPBG, TRAM1, TRPM3, TSPAN4, TTC3, TTR, TTYH1, TUBA1A, TUBA1C, TUBB2B, TUBB4B, UBE2C, UBXN1, VIM, WLS, YIF1A, ZBTB20, ZFHX4, ZFYVE16

Column: 41598_2021_91846_MOESM15_ESM.csv--Unnamed_0
Caption: Supplementary Information 15
Genes (467): ABHD2, ACADVL, ACAT2, ACOT7, ACTB, ACTG1, ACTL6B, ACTR1A, ADD3, AGPAT2, AKAP9, AKR7A2, ALDH7A1, ALDH9A1, ALDOA, ANK3, ANKRD12, ANXA1, ANXA2, ANXA5, ANXA6, AP1S1, AP1S2, APBB1, APLP1, APLP2, APRT, ARG2, ARK2C, ATAT1, ATCAY, ATP1A2, ATP1A3, ATP6V0B, ATP6V0E1, ATP6V1G2, ATRAID, ATRX, AUTS2, B2M, BASP1, BCAM, BEX1, BIRC5, BLCAP, BLVRB, BMERB1, BMP7, BRD3, BSDC1, BSG, BTG3, BZW2, C14orf132, CA2, CADM2, CALM1, CALM2, CALM3, CALR, CALU, CAMKV, CCDC112, CCNB1, CCNB2, CCND1, CCNI, CD164, CD200, CD24, CD59, CD63, CD9, CD99, CDC20, CDC42, CDK1, CDK4, CDK5R1, CDKN2D, CDO1, CELF3, CELF4, CELF5, CENPF, CENPW, CEP15, CEP170, CFAP126, CFL1, CHGB, CIB1, CIMAP3, CKS1B, CKS2, CLASP2, CLIC1, CLU, COL18A1, COX7A2, CRABP1, CRABP2, CRMP1, CRYAB, CSDE1, CST3, CSTB, CTNNAL1, CTSD, CXADR, CXCL14, CXCR4, CYP1B1, CYSTM1, DAAM1, DBN1, DCTN2, DCTN3, DCX, DDAH2, DDOST, DHX36, DLGAP4, DMKN, DNAJB6, DNPH1, DPCD, DPYSL2, DPYSL3, DPYSL4, DSTN, DTD1, DUSP26, DYNC1I2, DYNC2I2, DYNLRB1, ECI2, EEF1B2, EEF1D, EIF1B, EIF4A2, EIF4G2, ELAVL3, ELAVL4, EMP3, EMX2, ENC1, ENO1, ENO2, EVL, FDFT1, FEZ1, FGFR2, FKBP10, FNBP1L, FOLR1, FSTL1, FTL, FXYD6, GABARAPL2, GADD45G, GAP43, GCSH, GDAP1L1, GDI1, GDPD2, GLB1, GLO1, GNAO1, GNG2, GNG3, GPC2, GPC4, GPM6A, GPM6B, GRB2, GRIA2, GRM8, GRN, GSN, GSTA4, GSTP1, H3-3A, H4C3, HADHB, HDAC2, HES1, HES6, HEXB, HLA-B, HLA-C, HMGB2, HMGCS1, HMGN3, HSP90B1, HSPA5, HSPB1, HTR2C, ID1, ID2, ID3, IFI6, IFITM2, IFITM3, IGFBP7, INA, IP6K2, ISYNA1, ITM2B, JPT1, KCNJ13, KIDINS220, KIF3A, KIF5C, KIF9, KIFAP3, KLC1, KLF7, KLHDC8B, KMT2E, KRT18, KRT8, LAMP2, LGALS3BP, LHFPL6, LHX9, LMAN2, LRP10, LRPAP1, LY6E, MAP1B, MAP2, MAP4, MAPK8, MAPRE3, MAPT, MARCKS, MARCKSL1, MASP1, MATCAP1, MCUB, MDK, MEAF6, MEST, MEX3A, MFAP2, MFGE8, MGST1, MLLT11, MRPS6, MSMO1, MT-ATP6, MT-CO1, MT-CO2, MT-CO3, MT-CYB, MT-ND1, MT-ND2, MT-ND3, MT-ND4, MT2A, MYL12A, NCAM1, NEDD4L, NEFL, NEFM, NEUROD1, NEUROD2, NEUROD6, NFASC, NFIA, NHLH1, NME4, NNAT, NOVA1, NPC2, NPM1, NQO1, NR2F1, NREP, NRXN1, NSD3, NSG1, NSG2, NTRK2, NUDT3, NUSAP1, OLA1, OLFM1, OSTC, P4HB, PAFAH1B3, PAK3, PAK5, PBX1, PBXIP1, PCBD1, PCBP4, PCLAF, PCP4, PCSK1N, PDIA3, PDIA6, PDLIM2, PDLIM7, PFDN2, PFDN4, PGM2L1, PHGDH, PHYHIPL, PJA1, PKIA, PKM, PLK2, PLPP3, PLPPR2, PLS3, PLTP, PODXL2, POLR2L, PON2, POU2F2, PPA1, PPIB, PPIC, PPP2R5B, PRCP, PRDX4, PRDX6, PRNP, PSAP, PSAT1, PTGDS, PTMA, PTN, PTTG1, RAB13, RAB3A, RAB6A, RBFOX2, RBP1, RCN1, REEP1, RGS16, RHOC, RPAIN, RPL12, RPL41, RPLP1, RPS27L, RPS6, RSPO2, RTN1, RTN3, RTN4, RUFY3, RUNDC3A, RUNX1T1, S100A10, S100A13, S100B, SBK1, SCG2, SCG3, SCN3B, SDC2, SEC11A, SEC11C, SELENOM, SELENOP, SERF2, SERINC1, SERPINF1, SERPINH1, SEZ6L2, SFRP2, SH3BP5, SLC25A39, SLC38A1, SMARCA4, SMC4, SMIM30, SNAP25, SNRPN, SOBP, SOX11, SOX2, SOX4, SPARC, SPARCL1, SQSTM1, SRGAP1, SRGAP3, SSTR2, STMN1, STMN2, STMN3, STMN4, STXBP1, SULF1, SUMO2, SVBP, SYP, SYPL1, SYT1, TAGLN3, TAOK3, TBCB, TCEAL7, TCF7L2, TCTN1, TERF2IP, TFAP2A, TFAP2B, TGIF1, THSD7A, TLCD3B, TMED10, TMED9, TMEM106C, TMEM132A, TMEM147, TMEM179B, TMEM205, TMEM230, TMEM35A, TMEM59L, TMEM98, TMSB10, TMSB15A, TMSB4X, TNFRSF12A, TNFRSF1A, TOP2A, TPBG, TPM1, TRAM1, TRPM3, TSPAN13, TSPAN4, TSPAN7, TTC3, TTC9B, TTR, TTYH1, TUBA1A, TUBA1B, TUBB, TUBB2A, TUBB2B, TUBB4B, TUBB6, UBE2C, UBE2E3, UCHL1, VAMP2, VIM, WNT2B, WSB1, YWHAB, YWHAG, YWHAQ, YWHAZ, ZFP36L1, ZFYVE16, ZNF428, ZNF91

Column: 41598_2021_91846_MOESM24_ESM.csv--Unnamed_0
Caption: Supplementary Information 24
Genes (52): ALDOA, APOE, ARID5A, ARMCX1, ATF4, ATP6AP2, CADM2, CENPW, CLGN, CNTN2, CRYAB, CTNNB1, CXCL14, DDIT3, DDIT4, DLK1, DNAJB11, EIF4A2, EIF4EBP1, GSN, HERPUD1, HSPA5, HSPB1, MAP1LC3B, MID1IP1, MT-ATP6, MT-CO1, MT-CO2, MT-CYB, MT-ND1, MT-ND3, NQO1, NUPR1, PAX3, PLP1, PMCH, PPP1R15A, PSAT1, PTN, RPRM, SERPINE2, SESN2, SFRP2, SHMT2, SOX11, STRA6, TRIB3, TRPM3, TSC22D1, TTYH1, VIM, XBP1

Column: 41598_2021_91846_MOESM10_ESM.csv--Unnamed_0
Caption: Supplementary Information 10
Genes (284): ACTB, ACTG1, ALDOA, ANP32B, ANP32E, ANXA1, ARF4, ARHGAP11A, ARHGAP11B, ARL6IP1, ASPM, ATP5MC1, ATP6V0B, ATP6V0E1, AURKA, AURKB, BEX2, BIRC5, BNIP3, BORA, BTG3, BUB1, BUB3, CA2, CALM2, CALM3, CBX1, CBX5, CCDC34, CCNA1, CCNA2, CCNB1, CCNB2, CCNG1, CCNG2, CCPG1, CCT5, CDC20, CDC25B, CDC25C, CDCA2, CDCA3, CDCA8, CDK1, CDK16, CDKN1B, CDKN2C, CDKN3, CENPA, CENPE, CENPF, CENPH, CENPM, CENPN, CENPU, CENPW, CEP55, CEP70, CHPF, CKAP2, CKAP2L, CKAP5, CKB, CKS1B, CKS2, CMC2, CNIH4, COX14, CSE1L, CSRP2, CXCL14, DBF4, DCAF7, DCTN3, DCXR, DDIT3, DDX39A, DEK, DEPDC1, DEPDC1B, DLGAP5, DLK1, DNAJB9, DPYSL3, DTYMK, DYNLL1, ECT2, EEF1AKMT2, EIF4A2, EMC9, EXOSC8, EZH2, FBXO5, FOLR1, FOXM1, FTH1, FTL, FUS, GAP43, GDI2, GNG3, GPSM2, GTSE1, H2AX, H2AZ1, H2AZ2, H4C3, HAUS1, HDAC2, HDGF, HERPUD1, HJURP, HMGB1, HMGB2, HMGB3, HMGN2, HMGN5, HMMR, HNRNPA1, HNRNPA2B1, HNRNPA3, HNRNPD, HNRNPH3, HNRNPM, HNRNPR, HP1BP3, HSD17B11, HSP90AB1, HSPA5, HSPA9, IDH2, IGFBP7, ILF2, JPT1, KIF11, KIF15, KIF18A, KIF20A, KIF20B, KIF22, KIF23, KIF2C, KIF4A, KIF5B, KIFC1, KMT5A, KNSTRN, KPNA2, LBR, LDHA, LMNB1, LSM5, LY6H, MACROH2A1, MAD2L1, MAGEH1, MAP1LC3B, MARCKS, MELK, MFGE8, MICOS13, MIS18A, MIS18BP1, MKI67, MND1, MT-CYB, MT-ND1, MT-ND2, MT-ND3, MT-ND5, MXD3, MYEF2, MZT1, NASP, NCAPD2, NCAPG, NCAPH, NDC80, NEK2, NEU1, NFIB, NMU, NONO, NUCKS1, NUDCD2, NUDT1, NUF2, NUSAP1, OIP5, PABIR2, PARPBP, PAX6, PBK, PCLAF, PCP4, PCSK1N, PDPN, PHGDH, PIMREG, PLK1, PLTP, PPIA, PPP2R5C, PRC1, PRPSAP1, PRR11, PSRC1, PTGDS, PTTG1, RACGAP1, RAD21, RAN, RANGAP1, RANGRF, RBMX, RCC1, REEP4, RHNO1, RNASEH2A, RNF26, RRM1, RRM2, RSRC1, RTKN2, RTN1, SACK1D, SAE1, SAPCD2, SCRG1, SELENOM, SERPINF1, SFPQ, SGO1, SGO2, SKA2, SLC25A4, SLC3A2, SMC2, SMC4, SOX2, SPAG5, SPARCL1, SPC24, SPC25, SPDL1, SPINT2, SQSTM1, SRSF3, STMN1, STMN2, STMN4, SUV39H2, TACC3, TCF4, TFDP2, TGIF1, TMEM205, TMEM59, TMPO, TMSB15A, TNFRSF12A, TOP2A, TPBG, TPM4, TPX2, TRIB3, TROAP, TTK, TTR, TUBA1B, TUBB, TUBB4B, TUBB6, TYMS, UBB, UBE2C, UBE2E3, UBE2S, UBE2T, UCP2, USP1, VIM, VRK1, ZWINT

Column: 41598_2021_91846_MOESM16_ESM.csv--Unnamed_0
Caption: Supplementary Information 16
Genes (319): ACAT2, ACYP1, ANP32B, ANP32E, ARHGAP11A, ARHGAP11B, ARL6IP1, ARL6IP6, ASF1B, ASPM, ASRGL1, ATAD2, AURKA, AURKB, BARD1, BEX2, BIRC5, BRCA1, BTG3, BUB1, BUB3, C21orf58, CA2, CARHSP1, CBX1, CBX5, CCDC34, CCNA2, CCNB1, CCNB2, CDC20, CDC25B, CDC6, CDCA2, CDCA3, CDCA4, CDCA5, CDCA7, CDCA8, CDK1, CDK4, CDKN2C, CDKN3, CENPA, CENPE, CENPF, CENPH, CENPK, CENPM, CENPN, CENPU, CENPW, CHAF1A, CHEK1, CKAP2, CKAP2L, CKB, CKS1B, CKS2, CLSPN, CMC2, CRYAB, CSE1L, CSRP2, CXADR, CXCL14, CXCR4, DBF4, DDX39A, DEK, DEPDC1B, DHFR, DLGAP5, DNAJC9, DNMT1, DTYMK, DUT, DYNC2I2, ECT2, EIF4A2, EIF4A3, EIF4EBP1, ERH, EXOSC8, EZH2, FANCD2, FANCI, FBXO5, FDPS, FEN1, FOXM1, FTL, FUS, GAPDH, GINS2, GMNN, GNG3, GPSM2, GTSE1, H2AX, H2AZ1, H2AZ2, H4C3, HAT1, HAUS1, HDAC2, HELLS, HIRIP3, HJURP, HMGB1, HMGB2, HMGB3, HMGN2, HMGN5, HMMR, HNRNPA0, HNRNPA1, HNRNPA2B1, HNRNPA3, HNRNPD, HNRNPH3, HNRNPM, HNRNPR, HSPA5, IDH2, IFT25, IGFBP5, IGFBP7, ITM2B, JPT1, KIF11, KIF15, KIF20A, KIF20B, KIF22, KIF23, KIF2C, KIF4A, KIF5B, KIFC1, KNSTRN, KPNA2, KPNB1, LBR, LDHA, LIG1, LMNB1, LRR1, LSM3, LSM4, LSM5, LSM8, LY6H, MACROH2A1, MAD2L1, MAD2L2, MAPT, MARCKS, MCM10, MCM2, MCM3, MCM5, MCM6, MCM7, MELK, MFGE8, MIS18BP1, MKI67, MND1, MT-CO1, MT-CO3, MT-CYB, MT-ND1, MT-ND2, MT-ND3, MT-ND5, MTHFD1, MXD3, MZT1, NAP1L1, NASP, NCAPG, NCAPG2, NCAPH, NDC80, NEK2, NMU, NONO, NSMCE4A, NUCKS1, NUDCD2, NUDT1, NUF2, NUSAP1, OIP5, ORC6, PAICS, PARP1, PBK, PCLAF, PCNA, PCP4, PDPN, PHGDH, PIMREG, PIN1, PKMYT1, PLK1, POC1A, PPIA, PRC1, PRIM1, PRR11, PSAT1, PSMC3, PSRC1, PTGDS, PTGES3, PTMA, PTTG1, PXMP2, RACGAP1, RAD21, RAD51AP1, RALY, RAN, RANBP1, RBBP4, RBBP7, RBMX, RCC1, RFC3, RFC4, RFC5, RHNO1, RNASEH2A, RNF26, RPA1, RPA2, RPA3, RRM1, RRM2, RTKN2, RTN1, SACK1D, SAE1, SCRG1, SERPINF1, SFPQ, SGO1, SGO2, SHMT2, SIVA1, SKA2, SKA3, SLC25A5, SMC2, SMC3, SMC4, SNRNP25, SNRPB, SNRPD1, SOX2, SPAG5, SPARCL1, SPC24, SPC25, SPINT2, SQSTM1, SRSF10, SRSF2, SRSF3, SRSF7, SSR4, SSRP1, STMN1, STMN2, STMN4, SYNE2, TACC3, TFDP2, TGIF1, TIMELESS, TK1, TMEM106C, TMEM205, TMEM237, TMEM97, TMPO, TMSB15A, TOP2A, TPBG, TPM4, TPRKB, TPX2, TRIP13, TROAP, TRPM3, TTK, TTR, TUBA1B, TUBB, TUBB4B, TUBB6, TUBG1, TYMS, UBE2C, UBE2I, UBE2S, UBE2T, UCP2, UHRF1, UQCRB, USP1, VIM, VRK1, XRCC6, YEATS4, ZWINT

Column: 41598_2021_91846_MOESM8_ESM.csv--Unnamed_0
Caption: Supplementary Information 8
Genes (174): AARS1, ARF4, ASNS, ATF3, ATF5, BLVRB, CA2, CALM2, CALU, CANX, CARS1, CBX5, CCNB1, CCPG1, CD24, CD59, CDK1, CENPF, CFAP276, CREB3, CRYAB, CSRP2, CXCL14, CYCS, DCAF13, DCX, DDIT3, DDX18, DLK1, EBNA1BP2, EEF1E1, EIF1, EIF2S2, EIF4EBP1, ENC1, EPRS1, FOLR1, FTH1, FTL, FXYD6, GHITM, GPM6B, H3-3A, H4C3, HADHB, HERPUD1, HES6, HLA-C, HM13, HMGB1, HMGB3, HMGN2, HNRNPA1, HSPA5, HSPA9, HTR2C, IARS1, ID3, IFITM2, IFITM3, IFRD1, IGFBP7, ISCU, KCNG1, KDELR2, KPNA2, KRT10, KRT18, LACTB2, LARP6, LONP1, LY6H, MAGOH, MAP1LC3B, MARCKSL1, MGST1, MLLT11, MPC1, MRPL55, MT-ATP6, MT-CO1, MT-CO2, MT-CO3, MT-CYB, MT-ND1, MT-ND2, MT-ND3, MT-ND4, MTHFD2, NAMPT, NARS1, NDUFV3, NELFE, NEU1, NFIA, NKAP, NNAT, NOL7, NOP10, NREP, NSG1, NSG2, NUCB2, NUPR1, NUSAP1, P4HB, PCK2, PCLAF, PCP4, PCSK1N, PGM3, PLA2G12A, PSAP, PSAT1, PSMD8, PTMA, PTTG1, PYCR1, RBP1, RCN1, REXO2, RHEB, RTN1, SAMM50, SCG3, SDCBP, SEC13, SEC61A1, SEC61G, SEC63, SELENOS, SERP1, SERPINF1, SESN2, SGCG, SHMT2, SLC1A5, SLC3A2, SNRPE, SOX4, SPARC, SQSTM1, SRP54, SSTR2, STMN1, STMN2, SULF1, TAGLN3, TCEA1, TMBIM6, TMEM14A, TMSB10, TMSB15A, TMSB4X, TNC, TOP2A, TPBG, TPT1, TRIB3, TRPM3, TSC22D1, TTR, TTYH1, TUBA1A, TUBA1B, TUBB, TUBB4B, UBE2C, WARS1, WIPI1, XBP1, YARS1, YIF1A, ZNRD2

Column: 41598_2021_91846_MOESM22_ESM.csv--Unnamed_0
Caption: Supplementary Information 22
Genes (110): ABHD2, AK1, ANXA1, ARC, ATOH1, BIRC5, BMP7, CA2, CCDC34, CD151, CENPH, CENPN, CENPU, CENPW, CNTNAP2, COL18A1, CTNNB1, CXCL14, DCN, DCX, DDIT4L, DHFR, DLK1, DNAJC9, DNPH1, DRAXIN, ECEL1, EPHX1, ERRFI1, FABP7, FEN1, FOLR1, FXYD1, GADD45B, GINS2, H1-0, H1-2, H2AZ1, H4C3, HES6, HEXB, HMGB2, HTR2C, IFITM3, ISG15, KIF22, KLHDC8B, KRT18, LGALS3BP, LGI1, LSR, MAD2L1, MCM7, MDFI, MDK, MRPS6, MT-ATP6, MT-CO1, MT-CO2, MT-CO3, MT-CYB, MT-ND3, MT-ND4, NFIB, NMB, NQO1, NUSAP1, OLFM3, OTX2, PCLAF, PCNA, PCP4, PKM, PLS3, PLTP, PMCH, PRRT2, PTGDS, PTGR1, RAD51AP1, RBM47, RPA3, RRM1, RSPO1, RSPO2, RSPO3, S100A10, SDC2, SERPINF1, SERPING1, SLC5A3, SLC9D1, SMC4, SOX11, SQSTM1, SRSF2, TAC1, TAGLN2, TCEAL9, TOP2A, TPBG, TRH, TRPM3, TTR, TUBA1B, TUBB6, TYMS, UBE2T, WNT2B, ZIC1

Column: 41598_2021_91846_MOESM26_ESM.csv--Unnamed_0
Caption: Supplementary Information 26
Genes (106): ANXA2, APLP2, ARL4A, ATP11C, AUTS2, CA2, CCDC112, CCND2, CD9, CDH6, CENPK, CEP15, CKB, CKS2, CLU, CNN3, CNTNAP2, CPLX3, CRABP2, CRYAB, CTSD, CXCL14, CYP26A1, CYSTM1, DAAM1, DCN, DDIT4L, EDNRB, EEF1B2, EMX2, FAM89A, FLRT3, FOS, FRZB, GADD45G, GJA1, H4C3, HES6, HLA-A, HLA-B, HSPA6, HTR2C, IER2, IER3, IFI6, IFITM3, IFT57, IGF1, IGFBP7, JUN, KCNJ13, KLHDC8B, KRT18, KRT8, LGALS1, LGALS3BP, LGI1, MAP1A, MASP1, MDK, MFAP2, MSMO1, MT-CO1, MT-CO2, MT-CO3, MXD3, NEUROD1, NEUROD6, NFKBIA, NNAT, NPY, NQO1, NSG2, OTX2, PBK, PCP4, PDLIM2, PENK, PLK2, PLS3, PMCH, PPP1R17, PPP2R2B, PTGDS, PTPRS, RAD51AP1, RSPO2, RTN1, S100A13, S100B, SCD, SELENOP, SERPINF1, SLC5A3, TCF7L2, TFAP2B, TLCD3B, TPBG, TRIM67, TRPM3, TTC9B, TTR, WIF1, WLS, ZDHHC12, ZNF503

Column: 41598_2021_91846_MOESM34_ESM.xlsx-Sheet1-977_common_elements_in_PN_Aldinger_and_PN_Nayler
Caption: Supplementary Information 34
Genes (964): AAK1, AATF, ABCA3, ABHD12, ABI2, ABR, ACAP2, ACBD6, ACIN1, ACOX3, ACSL4, ACTL6B, ACTN4, ACTR3, ACVR2A, ACVR2B, ACYP2, ADAR, ADD1, ADK, ADNP, ADSS2, AFF4, AFTPH, AGK, AGO1, AGRN, AKAP7, AKAP9, AKR1C1, AMN1, ANAPC10, ANAPC5, ANKRD10, ANKRD11, ANKRD12, ANKRD13C, ANKRD52, ANKS3, ANO10, AP1AR, AP1G1, AP2B1, AQR, ARGLU1, ARHGAP33, ARHGAP35, ARID1A, ARL10, ARL13B, ARL17B, ARL8B, ARMC9, ASH1L, ATAD1, ATCAY, ATF6, ATF7IP2, ATL1, ATL2, ATN1, ATP1A3, ATP2A2, ATP2C1, ATP6V0A1, ATP6V1A, ATP6V1C1, ATRX, ATXN10, ATXN2L, ATXN3, B3GALNT2, B3GAT2, BASP1, BBS7, BCAT1, BCL7C, BCLAF3, BCOR, BDP1, BLZF1, BMS1, BOD1L1, BRD1, BRD10, BRD4, BTBD10, BZW2, C14orf132, CAB39, CACNG7, CALB1, CAMKK2, CAPN2, CAPN7, CARM1, CARS2, CASC3, CASP8AP2, CBR4, CC2D2A, CCAR1, CCDC112, CCDC14, CCDC50, CCDC6, CCDC66, CCDC82, CCDC91, CCDC93, CCP110, CCSER2, CD200, CD276, CD46, CDC16, CDC42BPB, CDC73, CDK12, CDK8, CDS2, CELF3, CEP104, CEP290, CEP57, CEP57L1, CEP63, CEP70, CEP78, CEP89, CEP95, CERK, CERS5, CHCHD6, CHD6, CHD8, CHFR, CHKA, CHN1, CIC, CITED2, CKAP5, CLCN6, CLINT1, CLIP1, CLK4, CLPB, CLSTN3, CLTC, CNOT10, CNOT4, CNOT6L, CNST, CNTNAP3B, COG3, COG6, COL18A1, COPG2, CPAP, CPSF6, CREB1, CRLF3, CRMP1, CRTC3, CRY1, CSAD, CSE1L, CSNK1G3, CSRNP2, CSTPP1, CTCF, CTNNB1, CTNNBL1, CTNND1, CTTN, CUEDC1, CUL1, CUL2, CUL3, CUL4A, CUL5, CWC27, CYB5D2, CYFIP1, CYFIP2, CYRIA, DAAM1, DCAF16, DCAF5, DCAF6, DCAKD, DCBLD2, DCHS1, DCP2, DCTN1, DCTN4, DCX, DDHD1, DDHD2, DDX10, DDX6, DEAF1, DENND1B, DESI2, DGCR2, DGCR8, DGKZ, DHX29, DHX57, DHX9, DICER1, DIDO1, DLG4, DLGAP4, DNAJB14, DNAJC10, DNM1L, DNMT1, DNMT3A, DPP8, DPYSL2, DPYSL3, DRAXIN, DTD1, DYM, DYNC1H1, DYNC1I2, DYNC1LI1, DYNC2I1, DZIP3, E2F5, EDEM3, EDRF1, EEA1, EFCAB7, EIPR1, ELAVL1, ELAVL3, ELMO2, ELOVL6, ELP2, ELP3, ENTPD4, EPC1, EPS15L1, EXD3, EXOC1, EXOC5, EXOSC10, EXT2, EYA3, FADS2, FAM107B, FAM110B, FAM168B, FAM219A, FAM222B, FAM227A, FAM228B, FAM3C, FANCL, FARSB, FBXL5, FBXO16, FBXO34, FBXO42, FBXW11, FEZ2, FGD1, FIG4, FIP1L1, FMR1, FNBP4, FOXK2, FOXO3, FRA10AC1, FUBP1, FUBP3, G2E3, G3BP2, GAK, GALK2, GALNT11, GALNT2, GARRE1, GATAD2B, GDAP1, GDAP2, GFOD2, GFPT1, GGT7, GIGYF2, GIT2, GLG1, GLMN, GLYR1, GNB1, GNG4, GOLGA3, GOLGA4, GOLIM4, GOLM2, GOLPH3, GOPC, GPALPP1, GPATCH2L, GPATCH8, GPC1, GPC2, GPR107, GPR137B, GPR161, GRIPAP1, GSK3B, GSPT1, GTF2E2, GTF2I, GTF3C1, HDAC7, HERPUD2, HGSNAT, HIF1A, HLTF, HMGCR, HOMER1, HOOK1, HOOK2, HOOK3, HPCAL1, HS2ST1, HYCC2, IBTK, IDS, IFNAR1, IGF2BP1, IGF2R, ILF3, ILKAP, IMMT, INA, INO80D, INSR, INTS3, INTS4, INTS8, IP6K1, IPO9, IQCB1, IQCE, IREB2, ITFG1, ITGB1BP1, ITPK1, ITSN2, JADE1, JUP, KANSL3, KATNBL1, KCMF1, KDM1A, KDM4A, KDM5A, KDM5B, KDM5C, KDM6B, KHDRBS1, KIAA0930, KIF1A, KIF21A, KIF2A, KIF3A, KIF3B, KIF3C, KIF5A, KIF5C, KIFAP3, KLHDC10, KLHL20, KLHL23, KLHL24, KLHL42, KLHL7, KMT2B, KPNA1, KPNA3, KPNA4, KPNA5, KPNA6, KRIT1, L2HGDH, LAMC1, LANCL1, LANCL2, LARP1, LARP1B, LARP4, LARS1, LAS1L, LASP1, LDB2, LENG8, LIMS1, LIPA, LMBR1L, LMNA, LMNB1, LNPK, LONRF1, LONRF2, LPCAT4, LPIN1, LRCH2, LRIG2, LRRC37B, LRRC40, LRRC49, LRRC4B, LRRFIP1, LRRFIP2, LRRIQ1, LRRN3, LTN1, LUC7L, LUC7L3, LUZP1, LYPD1, LYPLA1, MACO1, MACROH2A2, MAN1A2, MAP3K2, MAP3K7, MAP6, MAP7D1, MAPK1, MAPK14, MAPKAP1, MAPKAPK5, MAPRE3, MAPT, MARCHF7, MARK2, MARK4, MATCAP1, MAU2, MBTPS1, MCM3AP, MCMBP, MCPH1, ME2, MECP2, MED15, MED24, METAP1, METTL16, METTL6, MEX3A, MFN1, MFSD11, MFSD8, MGA, MGMT, MGRN1, MICAL1, MICU1, MICU2, MIER1, MIGA1, MINDY2, MINDY3, MLXIP, MMS19, MNAT1, MORC2, MPHOSPH6, MPZL1, MRPS25, MSH2, MTF2, MTFR1, MTHFD2L, MTM1, MTMR4, MTMR6, MTMR9, MTX2, MYH10, MYO19, MYO6, N4BP2, NAA15, NAA16, NAA25, NAA35, NAPG, NARF, NBEAL1, NCOA7, NCS1, NDRG3, NDRG4, NDUFAF2, NDUFAF6, NDUFS1, NEFM, NELFA, NEMF, NFX1, NFXL1, NGLY1, NLGN2, NLN, NMD3, NNT, NOL10, NOVA2, NPEPPS, NR2C1, NR2F1, NSG1, NSL1, NSUN6, NT5C3A, NUBPL, NUDCD3, NUDT3, NUMB, NUP133, NUP160, NUP214, NUP88, NUP93, NUP98, NVL, ODF2L, OFD1, OGDH, OGG1, OPA1, OPTN, ORC2, ORC3, ORC5, OXCT1, OXSR1, PACRGL, PACS2, PAFAH1B1, PAK3, PALM, PANK3, PBRM1, PCF11, PCMTD2, PCNX4, PCP4, PCSK7, PDCD4, PDCD6IP, PDHX, PDXDC1, PDZD4, PDZD8, PECR, PEX3, PGM2L1, PHC1, PHF12, PHF14, PHF20, PHF20L1, PHF3, PHF6, PIAS2, PIGL, PIGU, PIP4K2B, PIP5K1A, PITPNB, PLEKHA1, PLEKHA8, PLXNA1, PMS1, PODXL2, POGZ, POLR2A, POLR3A, POM121, POM121C, POU2F2, PPA2, PPHLN1, PPIL2, PPP1R12A, PPP1R21, PPP2R5E, PPP3CB, PPP6R2, PRKAA2, PRKAR2A, PRKCI, PRKCZ, PRKDC, PRKRIP1, PRMT2, PRMT7, PRPF39, PRPF40B, PRPF8, PRPSAP1, PRR14L, PRRC2A, PRRC2C, PRRT2, PSD, PSEN1, PSME4, PSMG4, PSPC1, PTCD3, PTPN1, PTPN11, PTPN12, PTPN2, PTPN23, PTPRA, PTPRF, PUS7L, PWWP2A, PXK, QRICH1, RAB10, RAB28, RAB3C, RAB3GAP1, RABEP1, RAD50, RAD54L2, RAF1, RANBP2, RANBP3, RAP1A, RAP1GDS1, RARS2, RB1CC1, RBBP4, RBL2, RBM10, RBM19, RBM25, RBM26, RBM27, RBM28, RBM5, RBM6, RC3H2, REV1, RGMB, RHOT1, RIC3, RIF1, RILPL1, RIMKLB, RNF149, RNF157, RNF4, RNFT2, RNPC3, ROCK1, RPAP2, RPGRIP1L, RPRD1A, RRAS2, RSPRY1, RSRC1, RSU1, RTN1, RTN4, RUFY1, RUFY3, SACM1L, SAMD4B, SAMD8, SAP130, SBF1, SBK1, SCAF4, SCAMP1, SCD5, SCN3B, SCYL2, SDC3, SDCCAG8, SEC16A, SEC22A, SEC31A, SEC63, SECISBP2, SECISBP2L, SEL1L, SEMA4F, SENP5, SEPTIN11, SEPTIN3, SEPTIN6, SERGEF, SETDB1, SFI1, SFPQ, SFSWAP, SFXN1, SH3BP2, SH3BP5, SH3GLB1, SH3KBP1, SH3YL1, SHLD2, SHOC2, SIN3A, SLC16A2, SLC25A24, SLC25A29, SLC30A7, SLC30A9, SLC35E3, SLC37A3, SLC38A1, SLC38A6, SLC38A9, SLC39A10, SLC6A15, SLC9B2, SLITRK2, SLITRK5, SLX4IP, SMAD2, SMAD4, SMAP1, SMAP2, SMARCA4, SMARCC1, SMARCC2, SMARCD1, SMARCD3, SMC1A, SMG7, SNAPC3, SNRNP200, SNX10, SNX19, SNX24, SNX27, SNX4, SOX4, SP3, SPATA7, SPATS2, SPPL2B, SPTLC2, SRPK1, SRPK2, SRRT, SS18L1, ST7L, STAM2, STAU2, STRIP1, STT3B, STX12, STX18, STX2, STX8, STXBP1, SUCO, SUGP2, SUPT20H, SUPT6H, SYMPK, SYNRG, SYT13, SYT5, TACC1, TAF1B, TAMM41, TBC1D14, TBC1D15, TBC1D23, TBC1D9B, TCAIM, TCERG1, TDP1, TENT2, TENT4B, TFCP2, THOC1, THOC2, THRA, THRB, TIA1, TLE1, TLK1, TM9SF3, TMED8, TMEM184B, TMEM63B, TMLHE, TMOD3, TNFRSF21, TNPO2, TNPO3, TOGARAM1, TOMM70, TOP2B, TRA2A, TRAPPC12, TRIB2, TRIM24, TRIM33, TRIM37, TRIM44, TRIM67, TRIP11, TRIT1, TRMT13, TRPC4AP, TSC2, TSEN2, TSLIG1, TSPAN14, TTC13, TTC14, TTC27, TTL, TTYH3, TUBB3, TUBGCP3, TUG1, TUT4, TUT7, TXNDC15, TYW1, U2SURP, UBA6, UBAP2, UBAP2L, UBE2D1, UBE2E2, UBE2G1, UBE2K, UBE2Q2, UBE2R2, UBE3A, UBE3D, UBTD2, UBTF, UBXN2A, UBXN2B, UCK2, UGCG, UGGT1, UIMC1, ULK1, UPF3A, UQCC1, URI1, USO1, USP14, USP15, USP28, USP31, USP33, USP4, USP40, USP42, USP48, USP7, USP9X, UTP23, UXS1, VEZT, VIRMA, VKORC1L1, VLDLR, VMP1, VOPP1, VPS36, VPS37A, VPS45, VPS53, VTA1, WASF1, WASF3, WASHC5, WASL, WDR19, WDR20, WDR33, WDR41, WDR43, WDR47, WDR48, WDR75, WDSUB1, WDTC1, WLS, WNK3, WWP2, XPO6, XPO7, XRN2, XXYLT1, YAF2, YME1L1, YWHAG, YWHAZ, YY1AP1, ZBTB35, ZBTB38, ZC2HC1A, ZC3H13, ZC3H14, ZC3H6, ZC3H7A, ZC3H7B, ZC3H8, ZCCHC7, ZFP64, ZFP90, ZFR2, ZFX, ZMIZ2, ZMYM2, ZMYM5, ZNF106, ZNF133, ZNF138, ZNF148, ZNF160, ZNF197, ZNF25, ZNF250, ZNF254, ZNF346, ZNF397, ZNF420, ZNF431, ZNF445, ZNF451, ZNF493, ZNF518A, ZNF519, ZNF528, ZNF529, ZNF644, ZNF652, ZNF714, ZNF721, ZNF793, ZNF814, ZNF91, ZRANB2, ZSWIM8, ZYG11B, ZZZ3
